Gene lists read by software from the paper's tables and supplementary files (Rummagene). Names were converted to human gene symbols, whatever the organism studied; row order is not kept.

Genes (13): BCL6, RPL13A, MDM2, CAV1, GSK3B, XIAP, CDK9, SMAD5, ARHGDIA, MAPK1, STAT3, H6PD, REL
Column: ol-18-06-6371.nxml--mRNA
Caption: network. A total of 13 genes met the criteria and will be further investigated (**Table III**)  Pearson correlation analysis between CTD-2357A8.3 and 12 hub genes expressions and the log-rank analysis of these genesMAPK1STAT3MDM2XIAPGSK3BCAV1ARHGDIAH6PDRPL13ASMAD5CDK9BCL6REL

Paper: PMC6876322
